Paper: PMC12411058
Gene lists read by software from the paper's tables and supplementary files (Rummagene). Names were converted to human gene symbols, whatever the organism studied; row order is not kept.

Column: 6824122.f1.xlsx-Table_S1-Unnamed_7
Genes (131): POU5F1 MAFB CLK3 PRICKLE1 PRKN VIRMA L1TD1 DOK7 CLYBL PTCH1 ERI1 ISL2 LAMB3 RUNX1 TAF1B RPS6KC1 DPY19L4 TSPAN18 MYH9 ITGB4 CALD1 KCNH1 TENT5A GNB1L SPRY2 RAB5B GOSR2 ARID3B FGGY DOCK9 FSTL4 VPS13B COL8A1 FGFR1 SCAPER CYRIA SRRM1 FHOD3 KCNK2 KLF12 ABCB5 GMDS BACH2 C4BPA PPP2R5A HSD11B1 CASP8AP2 UTP25 CD46 STPG1 SRGAP2 HIF3A CAMK1G LRMDA SYT14 USH2A RASSF5 RAB7B RNF185 HHAT HYAL1 NAA25 ESRP1 RHPN2 SALL4 NR6A1 CR1L TP63 LILRB2 YAP1 CAPZB MAU2 IRF6 PTPN11 PRR5-ARHGAP8 GRHL3 FOXE1 FLVCR1 NIPAL3 KLHDC4 SFI1 TRAF3IP3 VAX1 ERC2 MKNK2 SLC15A1 ERG LSMEM2 RCOR3 ATF3 SHROOM3 SHTN1 GRM5 CMSS1 ARVCF TRAF5 SLC25A21 PROX1 NRG1 PAX7 TSC22D2 CD55 LGR5 THADA UBL7 CRTAC1 LPGAT1 LRPAP1 NTRK1 PRDM16 FMN2 SERTAD4 RALGPS1 ADAMTS9 SIX3 ROR1 EPHA3 PACC1 ABCA4 ARHGAP29 PLXNA2 RAD54B RHEX DTL RBFOX3 ZFP36L1 CACNA2D3 NTN1 RCAN3 DLG1 DEPDC5

Column: 6824122.f2.xlsx-Table_S2-Unnamed_7
Genes (108): FGGY TTR WNT7B DLG1 COL8A1 USH2A VAX1 LAMB3 TSPEAR SLC25A21 ARHGAP10 NRG1 PDE9A CMKLR1 SHTN1 DOCK9 ZIC2 HLA-DRB5 PTPRD KLHDC4 ZNF93 TP63 SHROOM3 LARGE1 LPGAT1 SNX7 SUGP1 OPALIN CR1L NAALADL2 FMN1 ARID3B ARHGAP29 MKNK2 CLIC4 KCNH1 IPO8 MSR1 GPC5 PHLDB1 PTPN14 LILRB2 RASAL2 THADA MGMT STPG1 LIMCH1 PARD6B MTMR3 SF3A1 CAMK1G ASTN2 PLXNA2 PAX7 IARS1 NTN1 GPC6 MAU2 GRM5 SEMA4D C1orf74 SYT14 ACOT12 CDK12 SULT2A1 ARHGAP44 VSNL1 SALL4 GOSR2 DPCD TMCO4 HIF3A SLC45A3 RASSF5 HHAT ZMIZ1 CENPF LRPAP1 KAZN NOX4 ENO4 HSD11B1 RHPN2 NFIC DOK7 WDR41 UTP25 PPP2R5A SRRM1 RHEX NIPAL3 SUFU ARHGEF26 IRF6 STK3 PLAC9 TRAF3IP3 PRR5-ARHGAP8 LAMA2 CLK3 KCNAB2 CD55 GRHL3 PIK3R1 ABCA4 TANC2 VPS13B UNKL

Column: 6824122.f3.xlsx-Table_S3-Unnamed_8
Genes (991): H1-10 NR2F2 DOCK6 TUBB4B DCDC1 PKP3 CPSF2 RTL4 PPP1R12B GIP KRTAP21-1 CHD9 CDH20 SCN1A ZNF689 RP1L1 ERCC5 EFNB2 GSK3A PLIN2 WASHC5 RBM20 PARP8 SUSD1 KDM6B SDF4 PMVK POP5 CFAP70 MYO3A OR5P3 PCNT JSRP1 DEPDC5 KIF7 ERC2 HIVEP1 PTPRT ABCB5 SGO2 TUBGCP2 SAYSD1 CORO1B AEBP1 RBBP6 CRYBG1 ARHGAP35 ADAM18 MUC5B TTPA KCNA4 CARS1 PTPRZ1 DNAH17 MUCL3 WNT4 HDAC4 GUCY2D FCN2 NEUROG3 TAF15 NALF1 TANGO6 ZNF805 MLIP MACF1 PPP1R36 GCN1 DPP10 EPX NAA25 KRT36 PLCG1 MYOM2 GNB2 REXO1 TFAP2C TBX18 TEKTIP1 CASD1 CEMIP2 MBD4 TLNRD1 CRISP2 CDH23 RECQL4 PLEKHM2 SLC20A1 UBAP2 EBNA1BP2 VILL CTTNBP2 NF1 STIP1 PAN3 SHF UEVLD SFRP1 CD8B IL12RB2 BAZ1B HIGD1C AAK1 KMT2C MARCHF4 LZTS2 CALD1 CTNND1 ATAD3A ACAD10 THBS3 INTS6 PTPRE FOCAD KCNQ5 GABBR1 SCARA5 ZP2 FHOD1 ZNF513 GGT1 SYTL3 H1-6 EXOC8 OSBPL10 FRMD8 SACS ZNF358 BTN3A3 ZNF445 DCAF4L1 RRAGD SLC25A16 HSPA5 PDZD7 VPS54 NUTM2A CRYL1 PRPS1 SLC11A1 ZDBF2 DAAM1 TTC27 CEACAM8 ABCA1 MAPK8IP1 INO80D RPS6KA1 SSTR5 ELL COX6B2 PPL VANGL2 C18orf63 ELF3 IRF6 KRTAP10-7 ZFHX3 NRDC ZNF658 OR8G1 KIR2DL1 ITPR2 RNF44 PELI2 IL17RA ASIC2 UNC5D EPB41 KIFC2 PARP1 DISP3 AGO1 CDH2 CLSTN1 EXT2 UBN1 PMM1 LYAR MUC5AC SH3PXD2B DPPA4 DGKH JMJD8 SPATA31H1 TNRC18 NIPAL3 FADS1 TCF20 HFM1 EME2 UBR7 AGER MAPK6 IDE LRTM3 DLGAP2 PKHD1 ATRAID ZBTB45 CLMP FAM131A CNTNAP1 PTGER4 CRMP1 NCKAP1L SUN1 PNPLA2 SC5D OBSCN NUTM2F OR4A16 FOXI3 RAB11FIP1 KRTAP5-8 TLR5 CCDC186 MCM7 PRUNE2 VWCE IFNAR1 MARK1 SEC16A GALNT1 SPMIP4 ZNF600 FAM13B RHCG SLAIN2 KPNA5 ZNF860 DRC3 CD200R1 PITPNB CDC37 AHNAK2 TRPC6 SLFN14 DOCK4 GARRE1 CBX7 TKFC TNS3 HLA-DRB5 AVPR1B ATAD3C IGSF3 SI SPNS2 DGKI KIAA0586 ARHGAP12 RUSC1 SERPINF2 PAPPA NLRP4 ZNF727 GIGYF2 TGIF1 FKBP10 HLA-DRB1 LCTL TNFSF13B ARHGAP29 SLC19A1 PLA2G2D AOAH CHIT1 SSH2 LOXL3 MAML2 MGAT1 TAS2R60 CCNI GAD2 NRCAM DNAH1 CUL7 MAPK11 ZMIZ1 DTX3 ZMYND10 PLEKHA6 GEM RNF19A CELF2 RNF40 SUPT6H THADA FAM120B CUL3 SNTG2 GREB1 ZFHX4 VWA2 MUC21 HCAR2 ZNF503 SACK1B ANKRD40 TTC13 SLC67A2 KANK2 VAV2 EXOC4 CENPV SHISA6 INSC GRHL3 MKX NPAS4 H2AC13 KIFC1 FLNA CCDC106 USPL1 ILDR1 KCNA7 MECP2 BRD3 ST14 ARHGAP33 PTMA ZMYM1 MS4A2 PPP2R5D CFAP90 GPR68 PLEC ZNF862 TUBB6 TWF2 TWNK KMT2D LRFN2 ADAM8 HUS1 WDR35 POLK ZNF334 MINK1 TIMM44 IFNGR2 CRYBG3 EPB41L4A MYO10 MTBP SPTBN2 LDHB SNTG1 SOX18 CYP2S1 CARMIL1 FAM161A EPPK1 FAF1 PTCH1 COL11A1 TNIP3 IRX4 CRAMP1 ATL2 SLC25A45 FTO AVEN CDH1 KRT6A FHOD3 LNPK WDFY3 PAK6 SPEN FAM131B ABCC12 SALL3 MED16 OGFR DLL4 DNAH5 PDE9A DLX6 SLC4A8 SPMIP1 MTSS2 TMEM14A ABCB11 MDN1 SLC33A1 USH1C GRHPR VPS13A DAGLB TTN PLPPR4 GTPBP1 CES4A PSPC1 ANKRD11 NOL4L MUC20 FOXD4L1 PARP11 DMBT1 LRIG3 TMEM131L ZNF814 BIN1 SRPK1 OR4K15 CBLC VCX3A PDGFRA PRRC2C RIMS2 CLPX SP3 FERMT3 RELCH UTP20 IMPDH1 HSPG2 PRMT8 TSEN54 TTC9B AGBL1 GNAS TUBA3C DR1 BTBD19 F11 JUNB SPTBN4 SLC26A9 MMUT ACTL6A SPATA31D1 ADORA2B GTF3C5 MAGI2 PCSK5 ZDHHC7 JUP PSMD13 ZNF287 TXNDC5 JAK1 SNX29 LRRIQ3 GSE1 ABCA8 ZZEF1 ELFN1 UBALD1 TGS1 GRAMD4 SYN3 HDAC2 CASKIN2 FGF6 GRP MIA3 USP28 MAP3K4 SLC35A5 C16orf89 PRSS3 TMEM126B SOX30 NCKAP1 IGFLR1 APOB BSG EVPL PACSIN3 AGGF1 SLX9 PRIM2 CEBPZ CCDC150 MYO1G TRIM5 MAD2L1 PRICKLE1 PLXNA2 COL1A1 BCL3 ANKFY1 SPTB GEMIN4 FAM47C FAAH DOCK7 CLIP1 RXYLT1 TTYH3 SEMA3C ATP9B DNAJC17 SEPTIN3 TRPV3 C5 DNAAF4 CHD7 GON7 HYAL1 MED23 ADCY3 MAP3K11 CGNL1 LY75 NUPR1 BNIPL DHX8 SLC4A1 MOCS1 TDRD15 MYH7B HEPACAM ST6GALNAC1 HSD17B11 DXO CORO6 DNAJC3 DIAPH3 SAMD9L FSIP1 PTPRU GOT2 MAN2B1 ALPI SLC22A13 ARHGAP28 MEN1 ARL16 ZNF219 SMARCA4 SPDYE5 NBEA HMCN2 COG1 ZNF438 ZBED5 ZNF34 OR4X2 KRTAP5-1 OR1A1 CAMSAP3 POPDC3 FLG2 CLDN17 GCH1 ZNF292 MAN1B1 ATP2B3 GPR37 ROBO3 GRIN2A OSBPL5 P4HA3 CSMD3 TMPRSS11D ENTREP1 TBX3 SERINC2 PTPRN IPO4 NPC2 SCRT1 WARS1 DNHD1 ZC3H13 DOK6 ATP8A1 TRIM4 SPAG16 KAZN CAMSAP1 PERM1 SYNM TMEM86B RTTN TRIM7 MYO18B TCHH MDGA1 SIRAL2 TBC1D22B ADGRV1 ALX4 MED24 ERBB3 GALT PAX7 FBXL5 UNK ZC3H7B NRAP MYH7 SBNO2 NOL11 ASCC3 ANO2 DENND4B MACO1 ACCSL DCP2 PTPRK SETDB2 FGFR1 CRTC3 PI4KB ABAT MKRN2 F5 RTEL1 PDK1 KAT2A EIF3A FRYL SLC4A3 INA ZBED4 ZNF397 TOPBP1 BICRA VRK2 MAP3K10 EEF1A1 RNPS1 CAMK2B DERL3 ERAP1 FANCD2OS HRNR MC5R AKAP8L ABCC10 ACSBG1 B4GALT4 AMN ALDH18A1 GPR156 BTAF1 MAP1S ERGIC3 KMT5B TKT BTNL9 KCNJ15 AGO3 KMT5C TMEM242 OR9Q1 RPS6KA2 CR1 DHX58 FSBP AGPAT3 POU3F2 GPR35 FAM186A KLB SYNE1 WNT2 DLG5 CCAR2 NEDD4L ANKRD17 SGCB CFAP92 ENTPD2 MDC1 SASH3 NACAD ALDH3B1 PIKFYVE TRMT10B CD36 ZMYM5 MARCHF10 KMT2E SLC2A9 KLHL25 HIPK1 NUP214 DNAH8 CLCN3 SPTBN5 C1orf146 TLN1 C12orf42 DUSP6 ZFTRAF1 RUVBL1 CTNNA1 GRID2 ZNF485 NR3C2 EIF4G3 NNAT LTBP2 SEMA4D DUSP1 MKI67 SMUG1 C1GALT1 LIMD1 AGAP1 MAD1L1 CIP2A GEMIN5 ASPRV1 MEI1 STARD7 CASQ2 SLC13A3 SERPINB7 S1PR5 HOXC5 GPHRB PTPN18 MEST DLG2 CSNK2A1 ACADSB SHROOM3 PAOX AMDHD1 PPP4R2 ARHGAP10 ZCCHC2 ZNF598 DDHD1 CCDC148 COL14A1 ZSCAN29 HDAC5 YPEL3 ZNF407 RNF216 UFC1 CARMIL2 ETFDH IFT140 LARGE2 CAPNS1 RBM15 PAH DSE FBF1 TENM4 ACLY DDC TNFRSF10C TCERG1 SHH RANBP2 DEAF1 PEX7 BCAS3 TULP4 ZNF77 DNAH10 NOC3L ARHGAP17 ADAM12 MALRD1 TUBB8 CCNL1 RRBP1 CSMD2 PRTG MMP9 HMCN1 TXN2 CFAP210 WDFY4 PADI1 COL18A1 OSBP2 METRN COL2A1 DCHS2 PASK CD53 JPH3 AKT1 HMX2 NEFH PLIN4 CCDC144A IRF2BP1 KMT2B TNRC6C MCF2L2 C6orf118 EPHB2 COA7 FAM227A PAM BEGAIN WASHC4 MPPE1 SLC5A10 ACAP2 PLCB4 PTF1A SHANK3 GLUD2 EXOC5 UMODL1 ARHGAP24 POGLUT1 DFFB KIF3B IFT122 SETD2 BUB1B PATL2 MINDY2 RRAS2 MUC4 PIK3C2G FAM135B SRPRA SMG1 DAAM2 MICALL1 ZSWIM5 FBXO46 DAO TPRN UMOD ARHGEF28 LILRA1 ATG9B FCER2 DHRS3 TGM7 HDAC7 SPRY3 SHOC1 DORIP1 SPTBN1 FBH1 VWA8 TCTN1 CHSY1 RABGAP1 TSPOAP1 LDLRAD4 SLC52A1 GLB1L2 ZNF33A SLC39A1 CLUL1 EEIG1 SIT1 NPAP1 EXOC2 AARS2 FBXL7 ACAN ERC1 CEP68 DHX29 NOTCH3 ZNF251 CEP63 PLEKHN1 TFAP2A RIMS1 AGO2 NIPBL KTN1 ZNF844 PPP1R21 ASPM CCT8 TRANK1 GSG1L2 ZNF66 SATB2 MTNR1B PRKN TSC1 NHSL1 ANKDD1A TICRR MAST4 SPIDR RALB RFX1 SH2B3 NPAT TSPEAR KRT84 SLIT1 CEP112 GALNT2 CHRNA10 EIF2AK3 UPB1 DCHS1 CPS1 TSHR DHH ARHGEF12 SPDEF ODAD3 DSCAM TPST2 ZNF425 EIF5A ALG13 FEZ1 PRAM1 TTC7A PER1 SPHKAP PPIL4 COL22A1 SMPD4 MINDY4 ZNF737 ACY1 ALOX5 GPR146 PKNOX2 MPRIP SLC2A4 ECD TMEM259 GALNT5 ANKIB1 RBM11 RBFOX1 TPRG1L ZAP70 FBLN2 COL6A6 KRT10 CCDC110 HDAC1 ZDHHC8 ELOC DHDH MICALL2 LY6H BCR LILRA2 PUSL1 PPP4C ATP8B1 NFIA ANO1 THAP11 ANKRD1 RPL5 MARCHF3 TP63 DHRS4L2 AGBL3 SMAD4 LRFN3 MUC16 MATN2 FLVCR1 TMEM87B DROSHA B3GALT4 AMACR OR13C2 IZUMO1 KIF9 HIRA COLEC12 PXDN INTS10 SGPP1 UGGT2 NRXN3 RCOR2 B3GAT1 SIRT1 ATP2A1 TRPV4 SOD2 YARS2 AQP12A RAP1GAP

Column: 6824122.f4.xlsx-Table_S4-Unnamed_7
Genes (9): NTN1 FGFR2 GRHL3 SYT14 CDH1 SHTN1 IRF6 ABCA4 ARHGAP29
